Paper: PMC13520280
Source: Rummagene, which extracts columns of genes from supplementary tables. Genes are given as human symbols even where the study used another organism, and not in the table's order.

Column: 13287_2026_5107_MOESM1_ESM.docx-0-Table_1_RT-qPCR_primer_sequence_5_-3
Genes (5): TAGLN, ACTA1, CNN1, GAPDH, EPHB4
